Paper: PMC7140357
Gene lists read by software from the paper's tables and supplementary files (Rummagene). Names were converted to human gene symbols, whatever the organism studied; row order is not kept.

Column: 12931_2020_Article_1342.nxml--Gene_name
Caption: In total, **3**  CpGs showing consistent associations in females between the IOW and replication cohorts, ALSPAC and BAMSEPFDR -valueASH1LWDR65TMEFF2RAPH1SLC15A2GAKDLX5TECPR1HTR5AINSIG1PTPRN2IKBKBFAM160B2PTCH1JAKMIP3RPS6KA4MMP17ANPEPBANPWWOXRARATMC6CELF4ZNF442ZNF304MAP 3K7IP1FAM19A5
Genes (26): ANPEP ASH1L BANP CELF4 CFAP57 DLX5 FHIP2B GAK HTR5A IKBKB INSIG1 JAKMIP3 MMP17 PTCH1 PTPRN2 RAPH1 RARA RPS6KA4 SLC15A2 TAFA5 TECPR1 TMC6 TMEFF2 WWOX ZNF304 ZNF442

Column: 12931_2020_1342_MOESM1_ESM.docx-0-Gene_name
Caption: In total, 345 female (n = 935) participants in the ALSPAC had FEV**1**  Additional file 1 Table S1. List of CpGs (k = 42) at which changes of DNA-M were significantly associated with changes of FEV1/FVC in females in IOW cohort and examined among the females in ALSPAC and BAMSE cohorts
Genes (41): ALDOC ANPEP ASH1L BANP CELF4 CFAP57 DLX5 DUSP1 ERBB2 FGF21 FHIP2B GAK HRAS HTR5A IKBKB INF2 INSIG1 JAKMIP3 KRABD5 MMP17 MNX1 OAZ1 PARN PTCH1 PTPRN2 RAPH1 RARA RPS6KA4 RYR3 SLC15A2 SLC22A11 STIM2 TAB1 TAFA5 TECPR1 TET1 TMC6 TMEFF2 WWOX ZNF304 ZNF442
